Paper: PMC6861135
Gene lists read by software from the paper's tables and supplementary files (Rummagene). Names were converted to human gene symbols, whatever the organism studied; row order is not kept.

Column: EMS84343-supplement-Supplementary_Tables_1_13.xlsx-Supp_Table_1-Sample; EMS84343-supplement-Supplementary_Tables_1_13.xlsx-Supp_Table_2-Sample
Caption: cell RNA-sequencing (scRNA-seq) (both 10x Genomics platform Smart-seq2) (Figure 1, Extended Data 4d, and **Supplementary Table 1**)
Genes (10): F10, F5, F7, F11, ATP5PF, F3, F12, F8, F9, F2

Column: EMS84343-supplement-Supplementary_Tables_1_13.xlsx-Supp_Table_3-HSC_MPP
Caption: cell RNA-sequencing (scRNA-seq) (both 10x Genomics platform Smart-seq2) (Figure 1, Extended Data 4d, and **Supplementary Table 1**)
Genes (28): SMIM24, MLLT3, RPL10A, C1QTNF4, RPS14, EEF1B2, RPL7, RPS18, APEX1, HOPX, ITM2A, EIF3E, LDHB, RPL3, CYTL1, PRDX1, CD34, TAOK3, RPS3, SPINK2, RPL7A, PRSS57, RPS4X, NPM1, EGFL7, HNRNPA1, RPS3A, CDCA7

Column: EMS84343-supplement-Supplementary_Tables_1_13.xlsx-Supp_Table_3-Pre_pro_B_cell
Caption: cell RNA-sequencing (scRNA-seq) (both 10x Genomics platform Smart-seq2) (Figure 1, Extended Data 4d, and **Supplementary Table 1**)
Genes (28): JCHAIN, PTMA, ACTG1, CDK6, LTB, UMODL1, STMN1, IGLL1, FBXW7, CD7, CD79A, LAT2, EBF1, NREP, RGL4, SOX4, SMIM24, SEPTIN9, CD99, RNASEH2B, UHRF1, ADA, MACROH2A1, VPREB1, ITGA4, CD79B, ACY3, ZCCHC7

Column: EMS84343-supplement-Supplementary_Tables_1_13.xlsx-Supp_Table_3-pro-B_cell
Caption: cell RNA-sequencing (scRNA-seq) (both 10x Genomics platform Smart-seq2) (Figure 1, Extended Data 4d, and **Supplementary Table 1**)
Genes (30): VPREB3, CD24, VPREB1, RRM2, UHRF1, PCLAF, NUSAP1, MKI67, H2AZ1, STMN1, CD79A, CD79B, HMGN2, H1-2, TCL1A, AURKB, TUBB, PTMA, HMGB1, H4C3, H1-3, IGLL1, H1-4, TOP2A, SMC4, DNTT, TUBA1B, TYMS, CENPF, HMGB2

Column: EMS84343-supplement-Supplementary_Tables_1_13.xlsx-Supp_Table_3-pre-B_cell
Caption: cell RNA-sequencing (scRNA-seq) (both 10x Genomics platform Smart-seq2) (Figure 1, Extended Data 4d, and **Supplementary Table 1**)
Genes (27): VPREB1, CXCR4, CD79A, CD72, TCL1A, RCSD1, CD9, LAPTM5, PTMA, HMGN2, CMTM8, HMGB1, UBE2C, TOP2A, NUSAP1, STMN1, PDLIM1, CCND3, CD24, HMGB2, H4C3, H1-3, CENPF, IGLL1, CD79B, MKI67, VPREB3

Column: EMS84343-supplement-Supplementary_Tables_1_13.xlsx-Supp_Table_3-B_cell
Caption: cell RNA-sequencing (scRNA-seq) (both 10x Genomics platform Smart-seq2) (Figure 1, Extended Data 4d, and **Supplementary Table 1**)
Genes (23): LTB, BTG1, SPIB, CD24, CD83, MZB1, CD79A, RALGPS2, HERPUD1, CXCR4, NCF1, FCRLA, VPREB3, CD52, SMIM14, SP140, MS4A1, CD79B, CLEC2D, NIBAN3, BIRC3, CD37, TCL1A

Column: EMS84343-supplement-Supplementary_Tables_1_13.xlsx-Supp_Table_3-ILC_precursor
Caption: cell RNA-sequencing (scRNA-seq) (both 10x Genomics platform Smart-seq2) (Figure 1, Extended Data 4d, and **Supplementary Table 1**)
Genes (28): NCOR2, SCN1B, CD247, IL32, KLRB1, TOX2, ZBTB16, ALDOC, PEG10, IL2RG, ZNF331, TCF7, HSPB1, TNFRSF25, AQP3, SLA, LST1, RGS2, LTB, CD3E, IL4I1, HPN, IL7R, CD52, TMIGD2, MAP3K8, NFKBIA, PRMT9

Column: EMS84343-supplement-Supplementary_Tables_1_13.xlsx-Supp_Table_3-Early_lymphoid_T_lymphocyte
Caption: cell RNA-sequencing (scRNA-seq) (both 10x Genomics platform Smart-seq2) (Figure 1, Extended Data 4d, and **Supplementary Table 1**)
Genes (27): CD52, LCK, IL32, NCOR2, CD3G, CTSW, PTPRC, CD3D, GIMAP7, FYB1, ETS1, TCF7, CD247, CD7, TSC22D3, CD3E, IL7R, CD27, ITM2A, LEF1, CCR7, CYTIP, CD2, EVL, KLRB1, IL2RG, LTB

Column: EMS84343-supplement-Supplementary_Tables_1_13.xlsx-Supp_Table_3-NK
Caption: cell RNA-sequencing (scRNA-seq) (both 10x Genomics platform Smart-seq2) (Figure 1, Extended Data 4d, and **Supplementary Table 1**)
Genes (29): CCL4, CTSW, IFNG, NKG7, CST7, IL2RB, GNLY, CD69, IFITM1, CCL4L2, KLRB1, KLRC1, CD3D, GZMA, IFITM2, CD7, XCL1, GZMM, CMC1, KLRD1, CCL3, CD247, PRF1, GZMH, CLIC3, XCL2, NFKBIA, CCL5, GZMK

Column: EMS84343-supplement-Supplementary_Tables_1_13.xlsx-Supp_Table_3-Neutrophil-myeloid_progenitor
Caption: cell RNA-sequencing (scRNA-seq) (both 10x Genomics platform Smart-seq2) (Figure 1, Extended Data 4d, and **Supplementary Table 1**)
Genes (28): RPS14, CFD, RPS19, CLEC11A, RPLP1, VAMP8, KCNE5, ELANE, SMIM24, PRTN3, NUCB2, RNASE3, C1QTNF4, SSR4, RETN, PRSS57, TSPO, SRGN, MS4A3, RNASE2, SDF2L1, LYZ, AZU1, PLAC8, SERPINB1, MPO, CTSG, CALR

Column: EMS84343-supplement-Supplementary_Tables_1_13.xlsx-Supp_Table_3-pDC_precursor
Caption: cell RNA-sequencing (scRNA-seq) (both 10x Genomics platform Smart-seq2) (Figure 1, Extended Data 4d, and **Supplementary Table 1**)
Genes (27): PLP2, C12orf75, IRF8, MZB1, GPR183, LILRA4, ITM2C, TNNI2, SCT, SPIB, TPM2, GZMB, IL3RA, JCHAIN, SERPINF1, CCDC50, HERPUD1, RNASE6, SEC61B, TCF4, UGCG, ALOX5AP, LSP1, RGS2, IRF7, PLAC8, PLD4

Column: EMS84343-supplement-Supplementary_Tables_1_13.xlsx-Supp_Table_3-DC_precursor
Caption: cell RNA-sequencing (scRNA-seq) (both 10x Genomics platform Smart-seq2) (Figure 1, Extended Data 4d, and **Supplementary Table 1**)
Genes (30): HLA-DRB1, CD1C, HLA-DPB1, ANXA2, HLA-DRA, COTL1, HLA-DPA1, S100A4, SAMHD1, MKI67, ANXA1, CKS1B, S100A11, HMGB2, VIM, ENHO, H4C3, TMSB10, LGALS1, CST3, LSP1, UBE2C, GPR183, TOP2A, CD74, S100A10, CLEC10A, JAML, HLA-DRB5, KPNA2

Column: EMS84343-supplement-Supplementary_Tables_1_13.xlsx-Supp_Table_3-DC1
Caption: cell RNA-sequencing (scRNA-seq) (both 10x Genomics platform Smart-seq2) (Figure 1, Extended Data 4d, and **Supplementary Table 1**)
Genes (30): FGL2, HLA-DRA, CD83, LSP1, IRF8, CPVL, S100A10, HLA-DRB1, RGS10, IDO1, CD74, LGALS2, HLA-DQB1, C1orf54, HLA-DQA2, CPNE3, HLA-DQA1, S100B, HLA-DPA1, ID2, HLA-DRB5, PSMB9, HLA-DMA, DNASE1L3, BATF3, CLEC9A, CST3, SNX3, TMSB4X, HLA-DPB1

Column: EMS84343-supplement-Supplementary_Tables_1_13.xlsx-Supp_Table_3-DC2
Caption: cell RNA-sequencing (scRNA-seq) (both 10x Genomics platform Smart-seq2) (Figure 1, Extended Data 4d, and **Supplementary Table 1**)
Genes (30): HLA-DQA1, S100A11, TYMP, CALHM6, C1orf162, HLA-DRA, JAML, CST3, CLEC10A, HLA-DQA2, TYROBP, CD1C, CLEC7A, LY86, HLA-DMB, SAMHD1, FGL2, HLA-DQB1, SAT1, HLA-DMA, HLA-DPB1, CD74, RNASE6, AIF1, S100A4, HLA-DRB1, IFI30, HLA-DPA1, HLA-DRB5, MNDA

Column: EMS84343-supplement-Supplementary_Tables_1_13.xlsx-Supp_Table_3-Monocyte_precursor
Caption: cell RNA-sequencing (scRNA-seq) (both 10x Genomics platform Smart-seq2) (Figure 1, Extended Data 4d, and **Supplementary Table 1**)
Genes (29): TKT, LGALS1, STXBP2, S100A9, ANXA2, RETN, VCAN, S100A8, PYCARD, S100A6, RNASE2, HMGB2, MNDA, CAPG, NUP214, TSPO, PLBD1, CSTA, H1-10, FCN1, UBE2C, S100A4, LYZ, H4C3, S100A12, S100A11, BLOC1S1, TOP2A, SELL

Column: EMS84343-supplement-Supplementary_Tables_1_13.xlsx-Supp_Table_3-Monocyte
Caption: cell RNA-sequencing (scRNA-seq) (both 10x Genomics platform Smart-seq2) (Figure 1, Extended Data 4d, and **Supplementary Table 1**)
Genes (30): RETN, S100A6, CCL3, CCL4, TSPO, FCN1, S100A11, LYZ, CCL4L2, S100A4, TYROBP, S100A9, CCL3L3, NAMPT, CXCL8, IL1RN, NFKBIA, IL1B, MNDA, BCL2A1, SOD2, CTSS, S100A12, S100A8, G0S2, LGALS1, CSTA, VCAN, PLBD1, PLAUR

Column: EMS84343-supplement-Supplementary_Tables_1_13.xlsx-Supp_Table_3-Mono-Mac
Caption: cell RNA-sequencing (scRNA-seq) (both 10x Genomics platform Smart-seq2) (Figure 1, Extended Data 4d, and **Supplementary Table 1**)
Genes (30): FOLR2, CD163, PSAP, CD14, C1QA, FCGR3A, C1QB, HES1, CD68, CXCL8, MS4A4A, SAT1, TYROBP, MS4A6A, LIPA, SLC40A1, CSF1R, C1QC, MS4A7, FCGRT, RNASET2, NPC2, CST3, HMOX1, FTL, RNASE1, CTSB, AIF1, HLA-DRB1, MAFB

Column: EMS84343-supplement-Supplementary_Tables_1_13.xlsx-Supp_Table_3-Kupffer_Cell
Caption: cell RNA-sequencing (scRNA-seq) (both 10x Genomics platform Smart-seq2) (Figure 1, Extended Data 4d, and **Supplementary Table 1**)
Genes (30): TIMD4, HMOX1, SELENOP, C1QC, LIPA, FCGRT, CD163, MS4A6A, CD68, SLC40A1, FCGR3A, FOLR2, PLD3, CTSL, RNASE1, CD5L, LILRB5, C1QB, CETP, VSIG4, LGMN, FTL, NPC2, CTSD, PSAP, CREG1, CTSB, C1QA, MS4A7, MARCO

Column: EMS84343-supplement-Supplementary_Tables_1_13.xlsx-Supp_Table_3-VCAM1_EI_macrophage
Caption: cell RNA-sequencing (scRNA-seq) (both 10x Genomics platform Smart-seq2) (Figure 1, Extended Data 4d, and **Supplementary Table 1**)
Genes (30): HBA2, HBG1, FECH, SNCA, C1QB, HMBS, EPB42, SELENBP1, HBE1, HBG2, HBZ, TMCC2, C1QA, BPGM, MARCO, GYPA, SLC2A1, BLVRB, AHSP, CD5L, SLC25A37, HBB, HEMGN, C1QC, ALAS2, SLC4A1, GYPB, HBA1, HBM, SLC25A39

Column: EMS84343-supplement-Supplementary_Tables_1_13.xlsx-Supp_Table_3-MEMP
Caption: cell RNA-sequencing (scRNA-seq) (both 10x Genomics platform Smart-seq2) (Figure 1, Extended Data 4d, and **Supplementary Table 1**)
Genes (29): NAA38, LDHB, DHRS9, GATA2, DCTPP1, CTNNBL1, HBD, HMGA1, C1QBP, NPM1, EIF5A, NME4, RANBP1, RAN, PRSS57, SSB, SNRPD1, FKBP4, NME1, SLC39A3, CXCL3, NUCLEOLIN, CDK4, SERPINB1, CKB, CNRIP1, DUT, CYTL1, PA2G4

Column: EMS84343-supplement-Supplementary_Tables_1_13.xlsx-Supp_Table_3-Mast_cell
Caption: cell RNA-sequencing (scRNA-seq) (both 10x Genomics platform Smart-seq2) (Figure 1, Extended Data 4d, and **Supplementary Table 1**)
Genes (27): GATA2, LAPTM4A, LMO4, MS4A2, HDC, MS4A3, CTSG, HPGD, IL33R, CD63, ANXA1, VWA5A, TNFSF10, TPSAB1, CPA3, GRAP2, RHEX, KIT, HPGDS, EXOSC8, EPX, TPSB2, CNRIP1, ALDH1A1, SLC18A2, PLA2G2A, CTNNBL1

Column: EMS84343-supplement-Supplementary_Tables_1_13.xlsx-Supp_Table_3-Megakaryocyte
Caption: cell RNA-sequencing (scRNA-seq) (both 10x Genomics platform Smart-seq2) (Figure 1, Extended Data 4d, and **Supplementary Table 1**)
Genes (30): LIMS1, RAB27B, TLN1, CDKN2D, PLEK, FERMT3, MYL9, CAVIN2, CD9, PDLIM1, RGS18, FCER1A, HBD, TGFB1, ITGA2B, TREML1, LAT, CMTM5, CXCL3, GP9, PPBP, RAP1B, GP1BA, NRGN, ILK, TIMP3, TPM1, MPIG6B, PF4, ACTN1

Column: EMS84343-supplement-Supplementary_Tables_1_13.xlsx-Supp_Table_3-Early_Erythroid
Caption: cell RNA-sequencing (scRNA-seq) (both 10x Genomics platform Smart-seq2) (Figure 1, Extended Data 4d, and **Supplementary Table 1**)
Genes (30): NUCLEOLIN, PA2G4, MPC2, TMEM14B, PNMT, S100A6, SYNGR1, SLIRP, REXO2, RPL22L1, SNRPD1, KLF1, BLVRB, ATP5IF1, EPCAM, EIF5A, APOC1, FKBP4, CNRIP1, PRDX2, C1QBP, MYC, NME4, FAM178B, NME1, ATP5MC1, NPM1, TMEM14C, HMGA1, KCNH2

Column: EMS84343-supplement-Supplementary_Tables_1_13.xlsx-Supp_Table_3-Mid_Erythroid
Caption: cell RNA-sequencing (scRNA-seq) (both 10x Genomics platform Smart-seq2) (Figure 1, Extended Data 4d, and **Supplementary Table 1**)
Genes (30): HBA1, PRDX2, AHSP, KLF1, BLVRB, HMBS, MGST3, TMEM14B, FECH, HBA2, GYPC, SELENBP1, UROD, GYPB, GYPA, SLC25A37, OAT, MYL4, HBZ, HEMGN, UBAC1, RFESD, HBG2, FAM178B, SLC4A1, ALAS2, HBM, TMEM14C, SLC25A39, KCNH2

Column: EMS84343-supplement-Supplementary_Tables_1_13.xlsx-Supp_Table_3-Late_Erythroid
Caption: cell RNA-sequencing (scRNA-seq) (both 10x Genomics platform Smart-seq2) (Figure 1, Extended Data 4d, and **Supplementary Table 1**)
Genes (30): SLC4A1, SELENBP1, ARL4A, SNCA, MGST3, FECH, HBG2, SLC2A1, HBZ, HMBS, HBM, UROD, AHSP, HBA2, PRDX2, MYL4, HBG1, HBA1, HBB, GYPA, GYPB, HEMGN, SLC25A37, GYPC, BLVRB, SLC25A39, EPB42, ALAS2, HBE1, BPGM

Column: EMS84343-supplement-Supplementary_Tables_1_13.xlsx-Supp_Table_3-Endothelial_cell
Caption: cell RNA-sequencing (scRNA-seq) (both 10x Genomics platform Smart-seq2) (Figure 1, Extended Data 4d, and **Supplementary Table 1**)
Genes (30): CRHBP, HES1, S100A16, FGF23, PLPP3, KDR, GNG11, AKAP12, ECM1, CLDN5, STAB2, NTS, TM4SF1, RAMP2, CAVIN2, ACP5, CLEC1B, OIT3, MARCKSL1, TCIM, CAV1, FCN2, PRCP, FCN3, DNASE1L3, ADM, CTSL, LYVE1, CD36, IFITM3

Column: EMS84343-supplement-Supplementary_Tables_1_13.xlsx-Supp_Table_3-Fibroblast
Caption: cell RNA-sequencing (scRNA-seq) (both 10x Genomics platform Smart-seq2) (Figure 1, Extended Data 4d, and **Supplementary Table 1**)
Genes (29): CALD1, GPX3, DIO3, TPM1, COLEC10, OLFML3, IGFBP3, COLEC11, COL1A1, RBP1, DCN, BGN, KRT18, HGF, SPARC, IFITM3, CCL2, COL6A2, CXCL14, CXCL12, ECM1, IGF2, COL3A1, COL1A2, PTN, MDK, ASPN, DLK1, IGFBP7

Column: EMS84343-supplement-Supplementary_Tables_1_13.xlsx-Supp_Table_3-Hepatocyte
Caption: cell RNA-sequencing (scRNA-seq) (both 10x Genomics platform Smart-seq2) (Figure 1, Extended Data 4d, and **Supplementary Table 1**)
Genes (30): CLU, AGT, APOA1, TF, APOA2, MT1G, SERPINA1, AHSG, FGA, MT1X, MT1H, APOC1, VTN, APOH, APOC3, ALB, APOB, MT1F, MT1E, GPC3, MT2A, FGG, APOE, AFP, FGB, APOM, FABP1, RBP4, TTR, AMBP

Column: EMS84343-supplement-Supplementary_Tables_1_13.xlsx-Supp_Table_4-Sample; EMS84343-supplement-Supplementary_Tables_1_13.xlsx-Supp_Table_8-Sample; EMS84343-supplement-Supplementary_Tables_1_13.xlsx-Supp_Table_9-Sample
Caption: cell RNA-sequencing (scRNA-seq) (both 10x Genomics platform Smart-seq2) (Figure 1, Extended Data 4d, and **Supplementary Table 1**)
Genes (9): F12, F5, ATP5PF, F8, F2, F3, F11, F10, F7
